Gene lists read by software from the paper's tables and supplementary files (Rummagene). Names were converted to human gene symbols, whatever the organism studied; row order is not kept.

Genes (16): ALDOA, ATP6AP1, ATP6V0C, ATP6V1F, CTSA, DHCR7, GPI, KRT8, MRPS7, PAFAH1B3, PFKL, PPP2R1A, PPP4C, RGL2, TOM1, YWHAB
Column: CAM4-10-7692-s009.xlsx-ST3_CREIGHTON_AKT1-ZR751_Enrichment; CAM4-10-7692-s009.xlsx-ST3_CREIGHTON_AKT1-Unnamed_1
Caption: by ERα and up‐regulated by estradiol in MCF7 cells expressing constitutively active AKT1” (Table **S1**)  Table S1‐S8  Click here for additional data file

Genes (7): ATP6V0B, CIB1, PAFAH1B3, TNFRSF12A, TOM1, TSPAN1, YWHAB
Column: CAM4-10-7692-s009.xlsx-ST3_CREIGHTON_AKT1-TCGA_Enrichment; CAM4-10-7692-s009.xlsx-ST3_CREIGHTON_AKT1-Unnamed_11
Caption: by ERα and up‐regulated by estradiol in MCF7 cells expressing constitutively active AKT1” (Table **S1**)  Table S1‐S8  Click here for additional data file

Paper: PMC8559462
